Paper: PMC12019170
Gene lists read by software from the paper's tables and supplementary files (Rummagene). Names were converted to human gene symbols, whatever the organism studied; row order is not kept.

Column: 41698_2025_907_MOESM4_ESM.xlsx-IMS-Like-gene_Symbol
Genes (404): A2M, AACS, ABI3BP, ABRACL, ACADM, ACSL1, ACTL8, ADAMTS4, ADD2, ADH1B, ADIRF, AEBP1, AGR2, AGT, AHNAK2, AHSG, AKR7A3, ALDH1A1, ALOX5AP, AMBP, ANK1, ANP32E, ANTXR1, AOC3, APCS, APOA1, APOA2, APOA4, APOB, APOC1, APOC2, APOC3, APOD, APOE, APOH, ARG1, ARHGEF10L, ASNS, ASPN, ASS1, AZU1, B4GALT5, BDH1, BGN, BLVRB, BPI, BRD7, C4BPA, C4BPB, C5, C5orf22, C7, C8G, C9, CA1, CA2, CALB2, CAMP, CAPS, CAV1, CAV2, CAVIN3, CBX2, CCDC80, CD36, CD40, CD48, CD5L, CD81, CDC123, CDH13, CDK1, CES1, CFD, CFHR1, CFHR5, CGREF1, CKB, CKS1B, CLC, CLDN3, CLEC11A, CLIC3, CLIC6, CLU, CMA1, CMBL, CMPK2, CMSS1, CNN1, COBL, COL10A1, COL12A1, COL14A1, COL1A2, COL2A1, COL3A1, COL4A1, COL6A1, COL6A2, COL6A3, COL6A6, COL7A1, COMP, COPZ2, COQ8A, CORO1A, COXFA4L2, CPA3, CPB2, CPN2, CPXM1, CPXM2, CRABP2, CRIP1, CROT, CSPG4, CST3, CTHRC1, CTSG, CYB5R2, CYB5R3, CYBB, CYBRD1, DCN, DCTPP1, DDX47, DEFA3, DHCR7, DPT, DSC2, DSP, DST, ECHDC2, ECHDC3, ECI2, EFNA1, EHD2, ELANE, ELOVL1, ENO2, ENO3, ENPEP, EPB42, EPCAM, EPDR1, ETV6, EVA1B, EVL, F10, F13A1, F2, F9, FABP4, FAP, FBLN2, FBN1, FBXO7, FCGBP, FCGR3A, FETUB, FGA, FGB, FGG, FHL1, FKBP4, FKBP5, FMOD, FNDC1, FRMPD1, FRZB, GATM, GCA, GIMAP1, GIMAP4, GINS2, GINS4, GLS, GPC6, GPD1, GPRC5B, GPT, GPT2, GPX3, GRAP2, GSTM2, GSTM3, GSTT1, GUSB, GZMA, HAAO, HAPLN3, HBB, HBD, HBG2, HLA-DPA1, HLA-DPB1, HLA-DQB1, HLA-DRA, HOPX, HP, HPX, HSD17B11, HSPB6, HTRA1, IFI44, IMPA2, IMPACT, INCENP, INPP5B, ITGA7, ITGAL, ITGAM, ITIH1, ITIH2, ITIH3, JCHAIN, JPT1, KLRG2, KPNA2, KRT23, KRT7, KRT79, KRT80, KYNU, LAMB3, LAMC2, LBP, LCN2, LDHB, LIPE, LMOD1, LOXL1, LOXL2, LPA, LRG1, LRRC14, LRRC15, LSP1, LTF, LTV1, LUM, LYPD3, LYZ, MAD2L1, MAFF, MAOA, MAP2, MATN2, MEX3A, MFAP4, MFAP5, MKI67, MLF2, MMP1, MMP12, MMP2, MMP7, MMP8, MMP9, MNDA, MOXD1, MPO, MRI1, MRM1, MTFR1, MTHFD2, MUC1, MX1, NAPRT, NCCRP1, NDUFAF8, NEBL, NES, NFYA, NLRP2, NNMT, NOB1, NOP2, OAT, OGN, OLFML3, ORM1, ORM2, PADI2, PADI4, PBK, PCOLCE, PDLIM3, PDLIM7, PFN2, PHGDH, PHYH, PHYHD1, PI16, PIGR, PIP, PKP1, PLAT, PLEKHA7, PLG, PLIN1, PLIN4, PM20D2, PODN, PON1, PPP1R1B, PRELP, PRG2, PRG3, PRKG1, PROM1, PROS1, PROSER2, PRTN3, PSTPIP1, PTMS, PYCR1, RAB27B, RALGAPA2, RARRES1, RBKS, RDH10, RHPN2, RIOK1, RNASE1, RNASE2, RNASE3, RNF166, S100A12, S100A8, S100A9, S100P, SAA1, SBSPON, SCIN, SDC2, SELENOT, SERPINA1, SERPINA10, SERPINA3, SERPINA6, SERPINA7, SERPINC1, SERPIND1, SERPINE2, SERPINF1, SERPINF2, SERPING1, SGCD, SGCE, SGSH, SH3BGRL3, SLC25A22, SLC4A1, SLC5A6, SLC7A5, SNCG, SOD3, SPARCL1, SPC24, SPHK1, SPN, SPTA1, SQLE, SRPX, SRPX2, STMN1, SULT1A1, SUOX, SUSD2, SUZ12, TAGLN, TFB1M, TGFBI, TGM2, THBS1, THBS2, THBS4, TIMP1, TIMP3, TM7SF2, TMEM119, TMEM132A, TMEM97, TMOD1, TP53, TPD52L1, TPPP3, TPSAB1, TRIM27, TRIP13, TRPS1, TSPYL5, TTR, UBE2C, UBN2, VAV3, VCAM1, VCAN, VRK3, VTN, ZBTB38, ZSCAN18

Column: 41698_2025_907_MOESM4_ESM.xlsx-IMA-Like-gene_Symbol; 41698_2025_907_MOESM4_ESM.xlsx-MES-Like-gene_Symbol; 41698_2025_907_MOESM4_ESM.xlsx-LAR-Like-gene_Symbol
Genes (847): A2M, A2ML1, AACS, ABCB10, ABCB8, ABHD5, ABI3BP, ABRACL, ACADM, ACADSB, ACAN, ACOX1, ACP5, ACP6, ACSF2, ACSL1, ACSL3, ACTL8, ADAMTS4, ADD2, ADGRL2, ADH1B, ADIRF, AEBP1, AGA, AGR2, AGT, AHNAK2, AHSG, AIF1L, AK4, AKR1C1, AKR1C3, AKR7A3, ALCAM, ALDH1A1, ALDH2, ALDH3A2, ALDH4A1, ALDH5A1, ALDH9A1, ALOX15B, ALOX5AP, ALPL, AMACR, AMBP, ANK1, ANP32E, ANPEP, ANTXR1, ANXA3, ANXA8L1, AOC3, APCS, APOA1, APOA2, APOA4, APOB, APOBEC3B, APOBEC3G, APOC1, APOC2, APOC3, APOD, APOE, APOH, APOL3, ARFGEF3, ARG1, ARHGEF10L, ARL1, AS3MT, ASNS, ASPN, ASRGL1, ASS1, ATP1B1, ATP7A, ATXN7L3B, AZGP1, AZU1, B2M, B4GALT5, BBOX1, BCAM, BCAT1, BCL2, BCL2L13, BDH1, BGN, BLVRB, BPI, BRD7, BRI3BP, BST2, C19orf12, C4BPA, C4BPB, C5, C5orf22, C6orf89, C7, C8G, C9, CA1, CA2, CA3, CA8, CADM1, CALB2, CALHM6, CALML5, CAMP, CAPN6, CAPS, CASP14, CAV1, CAV2, CAVIN3, CBR4, CBX2, CCDC80, CCK, CD151, CD36, CD38, CD40, CD48, CD5L, CD74, CD81, CD9, CDC123, CDC42EP4, CDH13, CDK1, CDK6, CDKN2A, CEACAM1, CENPE, CENPV, CES1, CFD, CFHR1, CFHR5, CGREF1, CHCHD4, CHCHD5, CHDH, CHI3L1, CILP, CIRBP, CISD3, CKB, CKS1B, CLC, CLDN3, CLEC11A, CLEC16A, CLIC3, CLIC6, CLNS1A, CLU, CMA1, CMAS, CMBL, CMPK2, CMSS1, CNN1, COBL, COL10A1, COL11A1, COL12A1, COL14A1, COL1A1, COL1A2, COL21A1, COL2A1, COL3A1, COL4A1, COL5A2, COL6A1, COL6A2, COL6A3, COL6A6, COL7A1, COL8A1, COMP, COPZ2, COQ8A, CORO1A, COTL1, COXFA4L2, CPA3, CPB2, CPN2, CPQ, CPVL, CPXM1, CPXM2, CRABP1, CRABP2, CRAT, CRIP1, CROT, CRYAB, CSPG4, CST3, CTHRC1, CTSG, CXCL10, CYB5A, CYB5R2, CYB5R3, CYBB, CYBRD1, CYP1B1, DAPK2, DBI, DCD, DCN, DCTPP1, DDT, DDX47, DEFA3, DENND1C, DERL3, DGKB, DGLUCY, DHCR24, DHCR7, DICER1, DPT, DSC2, DSG3, DSP, DST, EBAG9, ECHDC2, ECHDC3, ECI2, EFHD1, EFNA1, EGFR, EHD2, ELANE, ELOVL1, EMC9, ENDOG, ENO2, ENO3, ENOSF1, ENPEP, EPB42, EPCAM, EPDR1, EPHX1, EPHX2, EPPK1, EPS8L1, EPX, ERAP2, ERMP1, ERO1A, ETV6, EVA1B, EVL, EXOSC3, F10, F13A1, F2, F9, FABP3, FABP4, FABP5, FABP7, FADS2, FAH, FAM107B, FAM241A, FAP, FASN, FBLN2, FBN1, FBP1, FBP2, FBXO2, FBXO7, FCGBP, FCGR3A, FDFT1, FETUB, FGA, FGB, FGG, FHL1, FKBP11, FKBP4, FKBP5, FLG2, FMOD, FN1, FNDC1, FRMPD1, FRZB, FSCN1, FTL, FXYD1, G6PD, GAA, GALNT6, GALNT7, GATM, GBP1, GBP2, GBP4, GBP5, GCA, GCHFR, GGCT, GGH, GGT1, GIMAP1, GIMAP4, GINS2, GINS4, GLRX, GLS, GLUL, GLYATL1, GLYATL2, GPC4, GPC6, GPD1, GPN1, GPRC5B, GPT, GPT2, GPX3, GPX7, GRAP2, GSTA1, GSTM1, GSTM2, GSTM3, GSTM5, GSTT1, GUSB, GZMA, HAAO, HAPLN1, HAPLN3, HBB, HBD, HBG2, HCLS1, HDHD3, HEBP2, HID1, HIVEP1, HLA-A, HLA-B, HLA-C, HLA-DPA1, HLA-DPB1, HLA-DQA1, HLA-DQB1, HLA-DRA, HLA-DRB1, HLA-DRB3, HLA-DRB4, HLA-E, HLA-F, HMGA1, HMGCS1, HMGN2, HMGN3, HMGN4, HMGN5, HOPX, HP, HPCAL1, HPX, HRNR, HSD17B11, HSPB1, HSPB6, HTRA1, ICAM1, IDI1, IDO1, IFI16, IFI44, IFIH1, IFIT1, IFIT2, IFIT3, IFITM1, IFITM3, IFT27, IGF2BP2, IGFBP2, IL4I1, IMPA2, IMPACT, INCENP, INPP5B, IRF4, IRF6, ISG15, ISG20, ISOC2, ISYNA1, ITGA6, ITGA7, ITGAL, ITGAM, ITGB4, ITGB6, ITIH1, ITIH2, ITIH3, JAGN1, JCHAIN, JPT1, KCTD14, KCTD15, KDELR1, KLHL22, KLRG2, KPNA2, KRT1, KRT10, KRT14, KRT15, KRT16, KRT17, KRT18, KRT19, KRT2, KRT23, KRT3, KRT4, KRT5, KRT6A, KRT6B, KRT7, KRT72, KRT77, KRT79, KRT8, KRT80, KRT9, KYNU, LAMB3, LAMC2, LAMTOR3, LANCL2, LBP, LCN2, LDHB, LGALS3BP, LGALS9, LIMCH1, LIPE, LMOD1, LONP2, LOX, LOXL1, LOXL2, LPA, LPCAT3, LRG1, LRRC14, LRRC15, LRRC20, LRRC8D, LSP1, LTF, LTV1, LUM, LYPD3, LYZ, MACROD1, MAD2L1, MAFF, MAGEA4, MAL2, MAOA, MAOB, MAP2, MAPT, MARCKS, MATN2, MATN4, MB, MBP, MCCC2, MCFD2, MDK, MELTF, MEX3A, MFAP2, MFAP4, MFAP5, MFGE8, MFSD6, MGMT, MGP, MGST1, MID1, MIF, MKI67, MLF2, MMAB, MMGT1, MMP1, MMP11, MMP12, MMP2, MMP7, MMP8, MMP9, MNDA, MOXD1, MPO, MRI1, MRM1, MSLN, MT-ATP6, MT1E, MTFR1, MTHFD2, MTHFS, MUC1, MUC5B, MX1, MX2, MYH13, MZB1, MZT1, NAAA, NAMPT, NAPRT, NCALD, NCCRP1, NCEH1, NCF1, NDRG1, NDRG2, NDUFAF8, NEBL, NES, NFYA, NLRP2, NNMT, NOB1, NOP2, NPNT, NQO1, NQO2, NUDT16L1, NUDT19, OAS1, OAS2, OAS3, OASL, OAT, OCIAD2, OGN, OLFM4, OLFML3, OMD, OPLAH, ORM1, ORM2, P4HA1, PADI2, PADI4, PAPSS2, PBK, PC, PCDH1, PCOLCE, PCTP, PDCD4, PDK3, PDLIM3, PDLIM7, PEG3, PEX3, PFN2, PGGHG, PGM2L1, PHGDH, PHYH, PHYHD1, PI16, PIBF1, PIGR, PIGU, PIP, PKP1, PLA2G4A, PLAT, PLCB4, PLEKHA7, PLG, PLIN1, PLIN2, PLIN4, PLOD2, PLPP2, PLSCR1, PLTP, PM20D2, PMP2, PODN, PODXL, PON1, POSTN, PPM1H, PPP1R1B, PRELP, PRG2, PRG3, PRKAB2, PRKG1, PROM1, PROS1, PROSER2, PRTN3, PSAT1, PSMB10, PSMB5, PSMB6, PSMB9, PSME2, PSPH, PSTPIP1, PTBP2, PTDSS1, PTGES, PTMS, PTX3, PYCR1, PYCR3, PYGB, QPRT, RAB27B, RAI14, RALGAPA2, RAPGEF6, RARRES1, RBKS, RBL2, RBM3, RBP1, RBPMS, RCSD1, RDH10, REEP5, RHPN2, RIDA, RIN1, RIOK1, RNASE1, RNASE2, RNASE3, RNF166, RNF170, ROR2, RTN3, RUNX3, S100A1, S100A12, S100A13, S100A14, S100A16, S100A2, S100A4, S100A6, S100A7, S100A8, S100A9, S100P, SAA1, SAP30, SBSN, SBSPON, SCARB1, SCIN, SCP2, SCUBE3, SDC1, SDC2, SDC4, SDHC, SDS, SEC11C, SELENBP1, SELENOT, SEMA4B, SENP3, SERPINA1, SERPINA10, SERPINA3, SERPINA6, SERPINA7, SERPINB3, SERPINB5, SERPINC1, SERPIND1, SERPINE1, SERPINE2, SERPINF1, SERPINF2, SERPING1, SFRP1, SFT2D2, SGCD, SGCE, SGSH, SH3BGRL3, SH3BP4, SIGMAR1, SLC12A2, SLC16A1, SLC1A4, SLC25A22, SLC29A1, SLC2A1, SLC33A1, SLC43A3, SLC4A1, SLC5A6, SLC7A5, SLPI, SMARCAL1, SNCG, SOAT1, SOD2, SOD3, SORBS2, SORD, SPARCL1, SPC24, SPHK1, SPINT2, SPIRE1, SPN, SPP1, SPTA1, SQLE, SQSTM1, SRPX, SRPX2, STARD10, STAT1, STEAP3, STMN1, SULT1A1, SUOX, SUSD2, SUZ12, SYNM, TACSTD2, TAGLN, TAP1, TAP2, TAPBP, TBC1D10C, TC2N, TFB1M, TGFBI, TGM2, THBS1, THBS2, THBS3, THBS4, THEM6, TIMP1, TIMP3, TM7SF2, TMBIM6, TMCO4, TMED1, TMEM119, TMEM132A, TMEM167A, TMEM179B, TMEM205, TMEM245, TMEM97, TMOD1, TMSB10, TMSB4X, TNC, TNFAIP2, TOMM6, TOMM7, TP53, TPD52L1, TPPP3, TPSAB1, TRAP1, TRIM16, TRIM2, TRIM27, TRIM29, TRIP13, TRPC5, TRPS1, TSC22D3, TSEN34, TSLIG1, TSPAN13, TSPAN6, TSPYL5, TST, TTR, TYMP, UBE2C, UBE2L6, UBN2, UCHL1, UGDH, UIMC1, UNC93B1, UQCC1, UQCR10, URB1, URM1, USP28, UTP20, VAV3, VCAM1, VCAN, VGLL4, VMAC, VRK3, VSNL1, VTCN1, VTN, WDSUB1, ZBTB38, ZSCAN18

Column: 41698_2025_907_MOESM4_ESM.xlsx-MES-Like-INCREASED
Genes (517): A2ML1, ABCB10, ABCB8, ABHD5, ABRACL, ACADM, ACADSB, ACAN, ACP5, ACP6, ACTL8, ADD2, ADGRL2, ADH1B, AGA, AGR2, AK4, AKR1C1, AKR1C3, ALCAM, ALDH1A1, ALDH2, ALDH4A1, ALDH5A1, ALDH9A1, ALOX15B, ALOX5AP, ALPL, ANK1, ANP32E, ANPEP, ANTXR1, ANXA3, ANXA8L1, AOC3, APOB, APOBEC3B, APOE, ARFGEF3, ARG1, ARHGEF10L, ARL1, AS3MT, ASS1, ATP1B1, ATP7A, AZU1, B2M, B4GALT5, BCAT1, BCL2, BCL2L13, BDH1, BPI, BRD7, BRI3BP, C19orf12, C5, C5orf22, C6orf89, CA3, CA8, CADM1, CALB2, CALHM6, CALML5, CAMP, CAPN6, CAPS, CASP14, CAV1, CBR4, CBX2, CCDC80, CCK, CD151, CD36, CD40, CD48, CD81, CD9, CDC42EP4, CDK1, CENPE, CENPV, CES1, CGREF1, CHCHD4, CHDH, CHI3L1, CILP, CIRBP, CISD3, CKS1B, CLDN3, CLEC16A, CLIC3, CLIC6, CLNS1A, CMBL, CMSS1, COBL, COL10A1, COL11A1, COL12A1, COL1A1, COL21A1, COL5A2, COL6A1, COL6A2, COL6A3, COL6A6, COL7A1, COL8A1, COPZ2, COQ8A, COTL1, CPVL, CPXM2, CRABP1, CRABP2, CXCL10, CYB5A, CYB5R2, CYB5R3, CYBRD1, CYP1B1, DAPK2, DBI, DCTPP1, DDX47, DEFA3, DENND1C, DERL3, DGLUCY, DHCR24, DSC2, DSG3, DSP, DST, ECHDC2, ECHDC3, ECI2, EFNA1, EGFR, EHD2, ELANE, EMC9, ENDOG, ENOSF1, ENPEP, EPB42, EPCAM, EPHX2, EPPK1, EPS8L1, EPX, ERAP2, ERO1A, ETV6, EVA1B, EVL, EXOSC3, F13A1, FABP3, FABP4, FABP5, FAH, FAM107B, FAM241A, FAP, FBN1, FBP1, FBP2, FBXO2, FBXO7, FCGBP, FCGR3A, FDFT1, FKBP4, FLG2, FN1, FNDC1, FSCN1, FTL, FXYD1, GALNT6, GALNT7, GATM, GCA, GLRX, GLS, GLUL, GLYATL1, GLYATL2, GPC4, GPC6, GPD1, GPRC5B, GPT, GPT2, GRAP2, GSTA1, GSTM1, GSTM2, GSTM3, GSTM5, GSTT1, GZMA, HAAO, HAPLN1, HBG2, HCLS1, HDHD3, HIVEP1, HLA-A, HLA-B, HLA-C, HLA-DPA1, HLA-DPB1, HLA-DQA1, HLA-DQB1, HLA-DRA, HLA-DRB1, HLA-DRB3, HLA-DRB4, HMGA1, HMGCS1, HMGN3, HMGN4, HMGN5, HPCAL1, ICAM1, IFIT3, IFITM1, IFT27, IGF2BP2, IL4I1, IMPA2, IMPACT, INCENP, INPP5B, IRF6, ISG15, ISG20, ISOC2, ITGAL, ITGAM, ITGB4, ITGB6, JCHAIN, JPT1, KCTD14, KLRG2, KPNA2, KRT10, KRT14, KRT15, KRT17, KRT18, KRT19, KRT23, KRT3, KRT4, KRT5, KRT6A, KRT6B, KRT7, KRT72, KRT77, KRT79, KRT80, KYNU, LANCL2, LBP, LCN2, LGALS3BP, LGALS9, LIMCH1, LIPE, LMOD1, LONP2, LPA, LRRC14, LRRC15, LRRC20, LRRC8D, LSP1, LTF, LYPD3, LYZ, MACROD1, MAD2L1, MAFF, MAGEA4, MAL2, MAOA, MAOB, MAP2, MAPT, MARCKS, MATN2, MATN4, MB, MBP, MCCC2, MCFD2, MDK, MELTF, MEX3A, MFAP4, MFAP5, MFSD6, MGMT, MGP, MGST1, MID1, MKI67, MLF2, MMAB, MMGT1, MMP1, MMP11, MMP7, MMP8, MNDA, MOXD1, MPO, MRI1, MRM1, MSLN, MT1E, MTFR1, MUC1, MUC5B, MYH13, MZB1, NAAA, NAPRT, NCALD, NCCRP1, NDRG1, NDRG2, NDUFAF8, NEBL, NES, NLRP2, NOB1, NOP2, NPNT, NQO1, NQO2, NUDT16L1, NUDT19, OAT, OCIAD2, OLFM4, OMD, OPLAH, PADI2, PADI4, PAPSS2, PBK, PC, PCTP, PDCD4, PDK3, PDLIM7, PEG3, PFN2, PGGHG, PGM2L1, PHGDH, PHYH, PIBF1, PIGR, PIGU, PKP1, PLA2G4A, PLCB4, PLEKHA7, PLIN1, PLIN2, PLIN4, PLOD2, PLPP2, PLTP, PM20D2, PMP2, PPM1H, PPP1R1B, PRG2, PRG3, PRKAB2, PRKG1, PROM1, PROSER2, PRTN3, PSMB10, PSMB5, PSMB9, PSPH, PSTPIP1, PTBP2, PTMS, PYCR1, PYCR3, PYGB, QPRT, RAB27B, RAI14, RAPGEF6, RARRES1, RBKS, RCSD1, RHPN2, RIN1, RIOK1, RNASE2, RNASE3, RNF166, RNF170, ROR2, RUNX3, S100A12, S100A14, S100A16, S100A2, S100A4, S100A7, S100A8, S100A9, S100P, SAA1, SBSN, SCARB1, SCIN, SDC1, SDC2, SDC4, SDS, SELENOT, SEMA4B, SENP3, SERPINB3, SERPINB5, SFT2D2, SGCD, SGCE, SH3BP4, SIGMAR1, SLC12A2, SLC1A4, SLC29A1, SLC2A1, SLC4A1, SLPI, SMARCAL1, SOD2, SPC24, SPHK1, SPINT2, SPIRE1, SPN, SPP1, SPTA1, SQLE, STARD10, STAT1, STEAP3, SULT1A1, SUSD2, TACSTD2, TBC1D10C, TC2N, TGFBI, TGM2, THBS1, THBS2, THBS3, THBS4, TM7SF2, TMED1, TMEM119, TMEM132A, TMEM179B, TMEM97, TOMM7, TPD52L1, TRAP1, TRIM2, TRIM27, TRIP13, TRPC5, TRPS1, TSC22D3, TSLIG1, TSPAN13, TSPAN6, TSPYL5, TYMP, UBE2C, UBE2L6, UBN2, UCHL1, UGDH, UIMC1, UQCR10, URB1, URM1, UTP20, VAV3, VCAM1, VRK3, VSNL1, VTCN1, ZBTB38

Column: 41698_2025_907_MOESM4_ESM.xlsx-MES-Like-Unnamed_7
Genes (520): A2ML1, ABCB10, ABCB8, ABHD5, ABRACL, ACADM, ACADSB, ACAN, ACP5, ACP6, ACTL8, ADD2, ADGRL2, ADH1B, AGA, AGR2, AK4, AKR1C1, AKR1C3, ALCAM, ALDH1A1, ALDH2, ALDH4A1, ALDH5A1, ALDH9A1, ALOX15B, ALOX5AP, ALPL, ANK1, ANP32E, ANPEP, ANTXR1, ANXA3, ANXA8L1, AOC3, APOB, APOBEC3B, APOE, ARFGEF3, ARG1, ARHGEF10L, ARL1, AS3MT, ASS1, ATP1B1, ATP7A, AZU1, B2M, B4GALT5, BCAT1, BCL2, BCL2L13, BDH1, BPI, BRD7, BRI3BP, C19orf12, C5, C5orf22, C6orf89, CA3, CA8, CADM1, CALB2, CALHM6, CALML5, CAMP, CAPN6, CAPS, CASP14, CAV1, CBR4, CBX2, CCDC80, CCK, CD151, CD36, CD40, CD48, CD81, CD9, CDC42EP4, CDK1, CDKN2A, CENPE, CENPV, CES1, CGREF1, CHCHD4, CHDH, CHI3L1, CILP, CIRBP, CISD3, CKS1B, CLDN3, CLEC16A, CLIC3, CLIC6, CLNS1A, CMBL, CMSS1, COBL, COL10A1, COL11A1, COL12A1, COL1A1, COL21A1, COL5A2, COL6A1, COL6A2, COL6A3, COL6A6, COL7A1, COL8A1, COPZ2, COQ8A, COTL1, CPVL, CPXM2, CRABP1, CRABP2, CXCL10, CYB5A, CYB5R2, CYB5R3, CYBRD1, CYP1B1, DAPK2, DBI, DCTPP1, DDX47, DEFA3, DENND1C, DERL3, DGLUCY, DHCR24, DSC2, DSG3, DSP, DST, ECHDC2, ECHDC3, ECI2, EFNA1, EGFR, EHD2, ELANE, EMC9, ENDOG, ENOSF1, ENPEP, EPB42, EPCAM, EPHX2, EPPK1, EPS8L1, EPX, ERAP2, ERO1A, ETV6, EVA1B, EVL, EXOSC3, F13A1, FABP3, FABP4, FABP5, FAH, FAM107B, FAM241A, FAP, FBN1, FBP1, FBP2, FBXO2, FBXO7, FCGBP, FCGR3A, FDFT1, FKBP4, FLG2, FN1, FNDC1, FSCN1, FTL, FXYD1, GALNT6, GALNT7, GATM, GCA, GLRX, GLS, GLUL, GLYATL1, GLYATL2, GPC4, GPC6, GPD1, GPRC5B, GPT, GPT2, GRAP2, GSTA1, GSTM1, GSTM2, GSTM3, GSTM5, GSTT1, GZMA, HAAO, HAPLN1, HBG2, HCLS1, HDHD3, HLA-A, HLA-B, HLA-C, HLA-DPA1, HLA-DPB1, HLA-DQA1, HLA-DQB1, HLA-DRA, HLA-DRB1, HLA-DRB3, HLA-DRB4, HMGA1, HMGCS1, HMGN3, HMGN4, HMGN5, HPCAL1, ICAM1, IDI1, IFIT3, IFITM1, IFT27, IGF2BP2, IL4I1, IMPA2, IMPACT, INCENP, INPP5B, IRF6, ISG15, ISG20, ISOC2, ITGAL, ITGAM, ITGB4, ITGB6, JCHAIN, JPT1, KCTD14, KLRG2, KPNA2, KRT10, KRT14, KRT15, KRT17, KRT18, KRT19, KRT23, KRT3, KRT4, KRT5, KRT6A, KRT6B, KRT7, KRT72, KRT77, KRT79, KRT80, KYNU, LANCL2, LBP, LCN2, LGALS3BP, LGALS9, LIMCH1, LIPE, LMOD1, LONP2, LPA, LRRC14, LRRC15, LRRC20, LRRC8D, LSP1, LTF, LYPD3, LYZ, MACROD1, MAD2L1, MAFF, MAGEA4, MAL2, MAOA, MAOB, MAP2, MAPT, MARCKS, MATN2, MATN4, MB, MBP, MCCC2, MCFD2, MDK, MELTF, MEX3A, MFAP4, MFAP5, MFSD6, MGMT, MGP, MGST1, MID1, MKI67, MLF2, MMAB, MMGT1, MMP1, MMP11, MMP7, MMP8, MNDA, MOXD1, MPO, MRI1, MRM1, MSLN, MT1E, MTFR1, MUC1, MUC5B, MYH13, MZB1, NAAA, NAPRT, NCALD, NCCRP1, NDRG1, NDRG2, NDUFAF8, NEBL, NES, NLRP2, NOB1, NOP2, NPNT, NQO1, NQO2, NUDT16L1, NUDT19, OAT, OCIAD2, OLFM4, OMD, OPLAH, P4HA1, PADI2, PADI4, PAPSS2, PBK, PC, PCTP, PDCD4, PDK3, PDLIM7, PEG3, PFN2, PGGHG, PGM2L1, PHGDH, PHYH, PIBF1, PIGR, PIGU, PKP1, PLA2G4A, PLCB4, PLEKHA7, PLIN1, PLIN2, PLIN4, PLOD2, PLPP2, PLTP, PM20D2, PMP2, PPM1H, PPP1R1B, PRG2, PRG3, PRKAB2, PRKG1, PROM1, PROSER2, PRTN3, PSMB10, PSMB5, PSMB9, PSPH, PSTPIP1, PTBP2, PTMS, PYCR1, PYCR3, PYGB, QPRT, RAB27B, RAI14, RAPGEF6, RARRES1, RBKS, RCSD1, RHPN2, RIN1, RIOK1, RNASE2, RNASE3, RNF166, RNF170, ROR2, RUNX3, S100A12, S100A14, S100A16, S100A2, S100A4, S100A7, S100A8, S100A9, S100P, SAA1, SBSN, SCARB1, SCIN, SDC1, SDC2, SDC4, SDS, SELENOT, SEMA4B, SENP3, SERPINB3, SERPINB5, SFT2D2, SGCD, SGCE, SH3BP4, SIGMAR1, SLC12A2, SLC1A4, SLC29A1, SLC2A1, SLC4A1, SLPI, SMARCAL1, SOD2, SORBS2, SPC24, SPHK1, SPINT2, SPIRE1, SPN, SPP1, SPTA1, SQLE, STARD10, STAT1, STEAP3, SULT1A1, SUSD2, TACSTD2, TBC1D10C, TC2N, TGFBI, TGM2, THBS1, THBS2, THBS3, THBS4, TM7SF2, TMED1, TMEM119, TMEM132A, TMEM179B, TMEM97, TOMM7, TPD52L1, TRAP1, TRIM2, TRIM27, TRIP13, TRPC5, TRPS1, TSC22D3, TSLIG1, TSPAN13, TSPAN6, TSPYL5, TYMP, UBE2C, UBE2L6, UBN2, UCHL1, UGDH, UIMC1, UQCR10, URB1, URM1, UTP20, VAV3, VCAM1, VRK3, VSNL1, VTCN1, ZBTB38
